Gene lists read by software from the paper's tables and supplementary files (Rummagene). Names were converted to human gene symbols, whatever the organism studied; row order is not kept.

Genes (103): AAR2, ALG2, ANAPC5, AURKB, BCAS2, BET1, CACNB4, CD248, CDC20, CDC26, CDC27, CDC37, CDC42EP3, CDC45, CDC7, CDC73, CEBPZ, CHTF8, CLEC14A, CLP1, COA4, COG3, CYP19A1, CYTH1, DAD1, DBF4, DHX15, DNAJC19, DSN1, EXOC3, EXOC7, FA2H, FDFT1, GPAA1, GPT, GUK1, HSD11B2, HSF1, KDELR1, LEO1, MAU2, MCM10, MCM4, MED1, MED4, MED6, MED7, MED8, MLST8, MRE11, NDC80, NEO1, NSL1, NUF2, PCF11, PEX2, PGA3, PIGK, PIGQ, POLR2B, POLR2E, POLR2G, POP7, PPP1R7, PRPF3, PRPF31, RPF1, RPN1, SAP30, SCFD1, SDHD, SEC62, SEPTIN7, SF3A2, SF3A3, SLU7, SMC3, SMC4, SPC24, SRCAP, STN1, SUDS3, TAF12, TAF4, TAF5, TAF6, TAF8, TAF9, TCP1, TGFBR1, TICRR, TIMM22, TIMM50, TMEM171, TPI1, TRAF3IP2, TRIM3, TUBGCP2, UFD1, UQCRC2, USO1, USP6, XPO1
Column: mbc-34-ar99-s002.xlsx-Essential_genes-Unnamed_3
Caption: Click here for additional data file

Paper: PMC10551700
